Source: Rummagene, which extracts columns of genes from supplementary tables. Genes are given as human symbols even where the study used another organism, and not in the table's order.

Genes (1669): ZDHHC14 RANBP17 RNF11 PAWR NBAS FIG4 PELI2 FAT4 CDKL1 SCHIP1 PHC1 ZNF682 MYL9 PAGR1 GPR176 TNS1 ZNF25 VPS37C TLE4 ITGB1 CDK8 ATAD2B STXBP5 TIPE3 TINAGL1 TNRC18 NDUFA10 PLD5 WAPL PARM1 RIPK2 MPRIP VPS45 DMWD CPEB4 DGKH TRAK1 SCML1 MAP1B CPEB2 CD44 HES4 TRIM26 RARS2 VAMP7 THOC7 ADAMTS6 SPTB E2F3 MXRA7 DNAJC15 USP7 CSRNP2 SOBP SH3RF1 MIA3 ELN PHTF2 CSNK2A2 CMSS1 VPS13B COQ10B RABGEF1 UBE2E2 MAPRE1 GIPC1 STK17A RYR2 TNRC6A HEPH VCL HK1 ARF4 FEM1C NHSL2 ZNF496 HOOK3 TXNRD1 PYGB SOX6 TMEM47 AKAP12 STIMATE SERGEF SRSF4 RBM4 THBS2 MORF4L1 SCYL2 SYTL2 PRUNE2 PPP6C ZKSCAN8 ANKRD13A C3orf38 YAF2 TBX18 GNB5 ITIH5 TBCE PPFIBP2 B3GALNT2 ABCC9 ERG CNST MINDY2 RPRD1B TGFBR1 NAA30 TMEM263 COL6A2 PRSS23 PPP1R12C GLIPR1 PTPN11 INPP5A APOOL AKAP8L TSPAN18 TRAF5 TP53TG5 LRP5 ACO2 SLC25A13 SPSB1 COL19A1 RMDN3 CD93 PURB MTREX MPP7 PGM5 ZFAND3 LURAP1L SORBS1 MYOF MEF2D CHSY3 PHLPP1 NCOA7 KLHL5 SEC24D MAOB KLHL23 WFDC1 RNF121 HPRT1 USO1 FAM3C MRGPRF KANK2 ATP13A3 RAB18 ZNF266 FBXL20 ADAMTS12 RUSC1 MORC2 SNRPN PBRM1 CLSTN2 CACNA1C PRPF40A TRABD2B ACTR3 TES NDUFS4 CYLD ATP2C1 AOC3 AP1G1 TMEM62 PLAGL1 IFT54 STAM TWSG1 GEM GRK5 PTPRD SLC25A51 ITGA1 ITGBL1 ELOVL5 JAK2 XG ARHGEF25 GNAI1 TTC23 KHDRBS3 CPE NALCN MCU CELF1 ERN1 TTLL7 NUCB2 CCT2 NCK2 FAT1 FLYWCH1 SOX5 ZBTB17 PRIM2 CBX6 PLEKHG3 DYNLT1 RAB3IP DIP2C TCP1 NHS DVL3 DHRS7B CFL2 TBC1D12 MITF ITCH TPM2 AGFG1 GBP2 POU2F1 ATXN7 TULP4 FAM241A PRKACB SYNE1 ASPN APBA1 LTN1 NUP153 RXFP1 IPO7 ATP2B4 MTCL2 BLTP3B GAPVD1 DHX9 ZBTB43 KLF7 DGKI PRKAG2 EIF4E SLC7A1 SEPTIN2 LDHB MED21 POLR3B ACVR1B NCKAP1 PRRT2 SNTB1 CUX1 SCFD1 ASB3 RAB3GAP1 CREB3L1 RAD18 AFAP1 PRKG1 PCED1B PIP5K1C TGFB2 CPED1 MLF1 GFPT1 SLC35A3 FNDC1 COPS4 CDC42EP3 SEMA5B FARP1 G2E3 RBM24 MPDZ APH1B GCNT4 PACSIN2 METTL14 PMEPA1 TAGLN ERRFI1 SLC16A7 CMTM4 SETMAR UFM1 MYLIP TAF5L HIPK1 TXNL1 ACTG2 TIGAR SP4 HEYL TMOD1 C1orf198 ARHGAP17 SEC24A LPP USP9Y GABPB1 DIPK1A SEPTIN8 NECTIN3 PPP1R13L CREB5 TRIM33 RNASEH1 CACNA2D1 ATAD2 ZNF83 STK32B GCNT1 CUL3 ANKRD29 MAP3K20 EIF1AY RANBP2 RAB21 C14orf132 SPOP FOXP1 OSMR SLMAP FMR1 MTR LARP4 BCAS3 KIF13A EHD1 UBR5 MORC3 MAP3K5 CKB GDAP2 ARMC2 PCGF5 TBC1D22B MTMR8 TBK1 MAMLD1 MIDEAS TCF7L1 MEF2A CAMKMT UBE2Q2 USP22 ATXN1 PLOD2 ATP6V0A1 DOP1B COPA PPFIA2 BCAR1 TBL1X USP12 BMPR1A MYO1E ADAM9 TMEM165 BLMH RTN1 TMEM181 DYNC2LI1 ILK TTBK2 EDIL3 ENAH DNAAF5 PIP5K1A PAG1 FNIP2 STT3A NOS1AP KIAA0040 NT5DC1 MRTFA PTTG1IP PCNP CORO1C FBXO34 SETBP1 ADAM32 MOB1B RNF19A FOSL2 CDK7 ADARB1 RAB32 ANGPTL2 AEBP1 COL8A1 MACF1 SUGCT INTS11 BRINP1 RB1CC1 ZFC3H1 TNC GNAO1 ARHGAP32 PGR CNN3 ENTPD1 C3orf70 METAP1D IL4R KIF5B UBA2 ZNF93 FSTL1 FLNA CAP2 SARM1 PPP2R1A RHOBTB1 ZNF248 ZNF846 USP20 NBPF14 NCS1 CCN5 SLC37A3 KLHL24 ITGA7 PPP2CA MTMR6 NXN NPNT SERPINE1 ACTA2 PIP4K2A MALRD1 AKIRIN1 LANCL2 TGFB1I1 ERC1 PLEKHA3 WDR26 LRRC37B ALPK3 IFT43 RUSC2 SLC15A4 NDE1 RTCA TEAD3 SYNPO2 CCDC3 CSNK1G3 SNX25 TRIT1 FBXW11 CDK17 CTIF LRRC17 LRRC40 EZH2 EOGT SLC35A1 SMTN GPC6 OXSR1 UBA6 MAPKAPK2 NBPF1 EWSR1 LRIG3 KATNIP ZNF254 SLC24A3 SRSF11 ABL1 KCTD10 VPS13A CILK1 LDB3 EHBP1L1 STARD4 DTNA PDE4D ENTPD7 GLIPR2 CNNM2 ZNF143 ITGB5 MYO1D SNX7 HSPG2 DTX3 GCA ABHD5 CD276 TGFBI TENT4B TOP6BL CEP120 GUCY1A2 PDLIM7 C8orf88 RBM20 TCERG1 LHFPL2 TRAF6 DYRK2 SMIM19 FAM174A ANKRD36C SPEG PANK3 NCALD SMOC2 FADS2 KMT5A SEMA5A DR1 ADSS2 NKD1 RBM25 ARHGAP23 TRIM38 CRIM1 BMP1 MAPRE2 STK3 SLC39A11 TGFB3 PBX1 GALNT1 SMYD3 IFT81 NRDE2 EPB41L4A KCTD15 WDR44 PAFAH1B1 UGP2 B3GNT2 FMNL3 MFN2 COMMD1 WDR1 NDUFAF5 PRICKLE2 CSAD LRRFIP1 INPP4B ZNFX1 WWC3 BASP1 RCN1 ALDH18A1 ARPC2 EVL MAPK1IP1L TPM1 ARMC8 ZFYVE1 C5orf15 DCLK2 FLNC NCKAP5 ADGRA3 ARNT2 DAB2IP ZER1 SAR1A MYRF ZNF660 MBTPS2 TSPAN2 NPLOC4 IPO5 MFAP4 NFKBIZ FBLIM1 LUZP2 BRAF TFG CYFIP2 SMC4 RYR3 DENND3 VGLL3 PHF10 BIRC6 KLF12 FNDC3B ADAMTS1 YAP1 ARHGAP44 ROR2 GORASP2 ZNF264 SPOPL HTRA1 IQGAP1 SLX4IP MAP7 QTMAN MTHFD1L PDGFRB WTAP HERPUD2 RPTOR RASGRP2 MSRB3 CAMK2D ESAM NTN1 MAP4K3 TAF1 ZBTB41 SUPV3L1 PTGIS BEND7 FNBP1 ZNF451 RASSF3 ANAPC7 SLC6A1 NDFIP1 TRPC4 RAD51D FBXL22 AMBRA1 MARK1 ADH5 ASAP1 AMT TP53BP2 NAA50 NINL ISYNA1 DENND5A UGGT2 WEE1 AP3M2 DIAPH3 OSBPL10 PAPSS2 SCUBE3 FERMT2 PJA2 VIPR2 ABHD17B JAG1 ITGA8 RTN4 PPP1R12A LYRM4 PSME4 SLC20A2 MID1 FRS2 COL5A1 DEGS1 KIF3A PKD2 HOPX YARS1 MAP2K1 RAB12 NPTN ANO1 FBXO30 SHROOM3 PTPRZ1 GPI NID1 PHLDB2 SRP68 MERTK PHKA1 DSTN NTN4 TENM1 COL18A1 NLRC5 DLG2 CCNK MICALL1 TSPOAP1 RP2 ARID2 SHOC2 ASAP2 CDC37L1 PLEKHO1 SAMD8 RDH5 CAP1 STAT5B CD55 TOR1AIP1 SPINT2 EPM2A KATNBL1 LMCD1 PPFIA1 TSC22D1 RFFL GBP1 NMT2 DAPK3 TBX15 NMD3 RAP2A TBCEL YME1L1 UHMK1 SCLT1 GOLGA8B ARID5A TCTN3 FBXL17 IMMT TIMM23B ADGRF5 PLXDC1 TRPC6 ARHGEF17 BRD4 MAGI3 KCNMA1 PDE3A MINDY4 P4HA1 INTS6L MKRN1 LNPEP SLC71A1 CLHC1 DNM1L THRB IPCEF1 CAMK2G ATP2A2 ADGRE5 CAPN12 FANK1 WWC2 RNF10 INTU HAT1 CNN1 NCEH1 ANO10 GUCY1A1 DDX6 F2R BDNF ANO3 AGO4 ARHGAP28 ACSL4 RNF141 WDR41 ATAD1 DDX10 ST6GAL2 PARVA UBP1 GPALPP1 CSRP2 DCAF1 WBP11 SUSD1 GMPR DRG1 LSM14A ILRUN TRIM37 ZZEF1 NTF3 CDC42BPB ZFY HMCN1 MAGI1 ATL3 LRIG1 ADCY5 GARS1 CCDC50 KIAA1586 TAX1BP1 MBNL1 OLFML2B NUP133 RGPD5 PDE5A ADAM19 GOLGA4 SDC2 ANKRD50 FHOD3 ENTPD4 SMAP1 SGCD PDE8B EPS8 KIF7 METTL15 OPTN ZMAT3 IFFO2 SENP5 MARVELD1 PSMC6 CCN3 SMC5 TUG1 MICAL2 C2CD3 ACAD11 STON1 AFF4 INSIG2 ABI1 PDE4C CAPZA2 FBXO31 RABGAP1 NEXN ANKIB1 RRAS2 FILIP1L PLPPR4 HEATR5B DLGAP4 PHC3 ZNF37A TRAF3 GYPC RLF ERCC6 PHF20 NOTCH3 TRIO DPM1 MAP7D3 CDK5RAP2 MEIS1 PARD6G ASCC3 PPP3R1 SMARCD3 TMCO4 FEM1B DNAJC6 SULF1 RAB22A COBLL1 FBXL3 LAT TRAPPC2 ADGRL3 IRAG1 DNAH7 SLC33A1 PIK3C2B RICTOR DPYSL3 AKAP1 FAM13B BAG2 COL4A6 HSPA4 DACT1 ZBTB10 CARM1 CLTCL1 IQCN MRPS35 ATP8B1 VASN VCPIP1 CNTN4 SMCHD1 AEBP2 MKX NSD2 KDM5D DDB2 LARGE1 SPEN FAM76A TRPM4 HACD1 MBNL2 UBE2G1 TRHDE ZNF407 HECA HAUS7 ADAMTS10 PAPPA THBS1 SLC1A4 REPS1 PREPL UBE2V1 ST7 FAM81A KIF1B SUCLG1 SPAG7 ACVR1 ANTXR1 NOM1 CPXM2 HABP4 MYLK RIMKLB INHBA NEMF PDE10A LCMT1 COL6A1 UTRN C1QTNF1 CCDC81 ORC5 EPAS1 LTBP2 PRKD1 SINHCAF OSBP SEC23A CISD1 ULK1 MEIS2 ACOT9 CMC2 RUBCN TMEM117 WDFY1 CDH13 C11orf96 RSBN1L ZNF136 SORBS2 WASF1 RAF1 HYCC1 GALNT16 FN1 DHX29 NOTCH2 ARHGEF26 MN1 ADGRA2 METAP1 HNRNPLL KHDRBS1 FGF14 BACH1 TASP1 PXDC1 MEGF6 FRK MAP4 SH3BGRL IER3IP1 SMC6 LPIN2 PRKDC GRIK2 MYL12A CEP78 SLC39A9 CHST11 OTUD7A PPM1A TMEM167A MTPN LBH COL12A1 DMPK STX18 PPP1R12B PLA2G4C ARNT CCAR1 MB21D2 ZCCHC10 TEX2 CASQ2 TRAM2 SIRT1 SORT1 CDKL5 TPM4 CASK MICAL1 PRRX2 CAPN2 ARHGEF10L CTPS1 CREBZF UBE3A ITPRIPL2 FMO3 ENOX2 SNTB2 REV3L ARPP19 ATP6V1E1 ZNF43 ITGA5 KDM7A RERE FAS ZNF100 SLC25A25 PDCD10 SNX30 SOS2 CLASP2 CACNA1H ZNF439 RABL6 RNF216 ROCK1 SPARC ARHGAP6 PDLIM5 HUNK PIAS2 SHB AGL MICAL3 CAB39 AKT3 LYVE1 SEPTIN11 VPS13D ETAA1 ARHGAP5 THUMPD2 PLAA SEC22A OCRL MPC1 IL15 ROCK2 TTC39B MYH11 ZYX ZNF160 SCART1 RSU1 TDG DENND2B COL4A2 AIG1 ITPR1 ARHGAP15 CDK14 UBLCP1 NAF1 EIF4E2 CCDC6 COL4A1 HSDL2 ATP11C STEAP2 NT5DC3 CHSY1 TRIM56 TLN1 CAMSAP2 ABCB10 EMILIN2 GATM DLG5 CRTC3 ARPC1A HTT TCF7L2 GARNL3 SIRAL2 EXOG USP13 MAP7D1 UBE2W PRKRA LAPTM4B MAT2A PDLIM3 MMP16 SLC11A2 ART4 ZNF655 PCDH7 RNF145 G3BP2 RNF180 PPP2R5E PLEKHG2 BSDC1 PICALM TNKS RBBP7 AKAP6 YWHAH PPP2R5A MARCHF5 PSMD12 KIAA1958 CASP3 LRP12 DES HIVEP2 NT5C2 RFWD3 FLNB CEMIP2 COL27A1 RCSD1 JPH2 CASZ1 YWHAZ CDH6 CALU EBF1 PGM3 JAZF1 CREB3L2 GJC1 BRMS1L SLC35F4 HECTD2 IL33 TTF2 MAP2K4 DDX47 RNGTT NEURL1B HDAC9 FRY PDLIM2 DHX35 LGMN TOP2B DCTN6 USP14 SMYD2 SGIP1 DNAJC3 SEPTIN7 MTCL1 ARSJ DZIP1L PFKP C12orf75 GALNT18 IGF1R EDNRA MLXIP PCNX1 OPA1 NUP54 LTBP1 SCO1 COL4A5 LRRFIP2 TBC1D1 CAMK1D PDGFA PARP12 POLH ETNK1 ACTB PDCD1LG2 SOCS5 ACYP2 ANKRD6 PGK1 PCSK7 ULK4 ADCY6 LARS2 FAM107B RMND1 ACTN4 USP16 SAMD4A LASP1 NFATC4 ARHGAP10 LONRF1 SEM1 VCAN ENOX1 NBEAL1 CCDC107 ITGA11 SMARCA1 NPAS2 ZFYVE26 GPATCH2L PPIP5K2 CRY2 RMP64 NAV2 RBPMS SAMD3 ME1 PALLD SLC29A1 IGFBP7 LBR SLC4A7 ARSB POPDC2 TANK FZD6 PDLIM1 RSPRY1 HIVEP1 LIMA1 TRMT9B SATB2 MFHAS1 SYTL4 OGA C11orf58 KHDC4 PRAG1 RAB9B MYH10 FRMD4A PTBP2 MAPKBP1 XYLT1 ACTN1 FHIT PPP1R3B PHF8 CAPZB BTN2A1 PTPN3 DMD RANBP9 ITGAV GNL1 BTAF1 CBR4 TMEM242 AVEN MBIP BACE2 IDH2 DDAH1 COPG1 SCAF4 RAP1A FBLN7 DESI2 RERG HIPK2 ALKBH8 PDIA5 RALGPS1 FHL5 LRRC4B SLC22A15 UBE2G2 CRY1 TM9SF3 RAPGEF6 CCNG2 SACS RIC1 BGN LMTK2 DDX52 RAB23 MED15 ENPEP TANC1 RBM14 AP2S1 SLC25A33 RIC8B SLC25A16 FBXW4 KLF11 MACO1 SEPSECS KCMF1 AOPEP DNAJB4 SVIL DOCK10 EPG5 PBLD SMAD4 DDX24 SMURF1 OSBPL8 PLPP1 LIMS1 PRKAA1 ZHX2 ZC3H11A DRAM1 TTC7B AREL1 PLS3 RRM2B RNF185 PER2 NREP TRAF1 SDK1 ADAM12 SWAP70 ADAMTS2 MED27 RCAN2 PSPC1 CMPK1 GLS SLC8A1 EXOC2 ID4 KCNS3 SLAIN2 RHOQ TMEM131 ANKS1B PTK2 KMT2E DGKD NLRP1 HNMT GYG1 CSDE1 DIABLO C5orf24 PDGFC MAGT1 HMCN2 RHEB LOXL2 ILKAP RRAD ARFGAP3 TTC39C PRKAB2 METTL24 PPME1 CALM1 AGAP6 PKIG ARHGAP1 SZRD1 DGKG MAP3K7 BMAL2 FYTTD1 SLC38A11 RAB40A CLINT1 CLIP1 USP47 CDC73 CACNB2 NLGN4Y DAP KANSL3 MSN DCBLD2 ZNF10 RAVER2 WIPF3 CALD1 EXT1 UBE2D2 CFAP69 AK3 SYNJ2 HSPA4L CDC27 SPARCL1 NDEL1 FOXK1 WSB1 SLC25A3 DDX3Y SLIT3 PLN RNF152 UBE2F HS6ST3 LRRC41 NIBAN1 RAMP1 MYOCD RBFOX2 STRN3 CNOT2 FOXN3 MYL6 NOL10 PALM2AKAP2 CNN2 STK38L STK39 VASP CUL1 RAB30 SUCLG2 SYNDIG1 CPSF4 CCN2 TTC28 ZNF432 LAMA3 PI4K2B SGPL1 ARIH1 INTS12 HSD17B6 HIP1 RNF217 FBXL5 SPECC1L ZCCHC8 ATG2B ZNF3 STAMBPL1 SLC35F5 NAP1L1 SETD7 DORIP1 ADNP2 CCNI AAK1 ERLEC1 MYH9 MORF4L2 BICD1 FAT3 MCAM HOXC6 ZCCHC4 MACROD2 ERO1A SEC31A RFX2 CDYL2 PTGIR SPECC1 MPHOSPH9 RBPMS2 HMGXB3 RBM27 DCUN1D3 ZNF736 NPY1R GORAB TIMM23 PITPNB ETF1 ME3 YPEL5 TUBE1 GEN1 CLIC4 TUBB6 RASL12 GPR161 CBL ERBB4 ETV6 HAPSTR1 TPH1 LHFPL6 KCNE4 NOCT HOXC4 ADAM33 STRAP KCNMB1 EVI5 RAPGEF5 CYRIA REEP1 LMOD1 SBDS KPNA4 CPD HEY2 STX5 KAT7 ARHGEF7 SMAD7 SMARCA4 ZYG11B ZBTB21 ZNF410 ATG13 PPP1R14A ZRANB1 ESYT2 ELL2 ARID5B DST GABRE KDM3A ANXA6 ANO6 SQLE USP31 COMMD7 MYO6 OAZ2 COL1A1 TBC1D23 INPP4A CDS2 CALCOCO2 GUCY1B1 SREK1 ATP10A MICU1 CHFR UXS1 ARMC9 VPS37B NID2 ANGPTL1 MAP3K7CL MYOM1 ATP2A3 ITSN1 STX12 UBE2N CRYZL1 ARHGEF9 COL1A2 ZNF506 TSC22D2 GARRE1 PHLPP2 LGR4 STUM ZNF827 ELF2 CSRP1 PXDN CSNK1A1 ARPC5 C9orf85 FNIP1 LEMD3 MPP3 NEDD9 PELO SLC25A21 CDIN1 GABBR1 ADGRL1 CNKSR3 TMEM248 UFL1 SH3YL1 DIPK2A UBQLN1 ITIH4 PAQR5 FILIP1 PPM1B PDK1 RAB4A DNTTIP1 RALGAPB ATF6 LIMS2 TMEM41B CD200 XPO6 TRANK1 RASAL2 NEK7 THOC2 RIN3 FAM168B GOLT1B MAFK COL3A1 UBE2H HIF1A VMP1 SLC49A4 FHL1 MGAT5 GNG12 ZNF700 MOB4 KALRN SORBS3 MYO9B MTMR2 ATP10D SLC38A1 ACTR2 LPGAT1 MPP2 PDK3 TC2N EFHD1 SASH1 KLHL42 P2RX1 CCT8 FAM91A1 TAF2 MSANTD2 ESD DERL1 CHD1L SETD1B UBR1 DYSF TMEM131L RAB11FIP2 MICU3 CCDC136 PPP2CB MAP2K3 TBCK GATA6 SNX19 ABL2 INPP5B RAD54L2 SH3RF3 TAPT1 SLC35D1 CTNNA1 FTO STK40 VCPKMT TMEM200A SIPA1L1 ING3 CCDC47 COL14A1 RSRC1 NFASC UBXN4 CTNND1 ZNF362 UBR4 POLR3F NNT MTDH LCLAT1 LDLR ACOX3 DAAM1 C5orf46 CTTNBP2NL NTRK3 BARD1 GBE1 AK4
Column: 41467_2025_62964_MOESM5_ESM.xlsx-VSMC-gene

Genes (1407): ILK RASL12 DYNC2LI1 CCNC TBC1D1 HECTD2 MSI2 RGL3 LAMA5 MYADM ZNF790 GFOD1 IFT81 PHACTR1 TMEM63A ARMC2 CWC25 ASAP2 APH1B ROCK1 TLN1 DIMT1 TTC23 MAP3K13 FHL1 SRP9 RCSD1 HLTF CASC3 NT5C2 UFSP2 TAF10 RERGL DYNC1I1 PER2 WDFY3 CHD4 PRDM16 JAK1 NELFCD PPP1R3C CDK18 ZCCHC17 VIPR2 CHM GABRB1 SEPTIN7 GNE SMTN PLS3 ARID5A BMP5 ITIH5 ARL6IP4 PCLO ANKRA2 ZNF37A NCS1 KIN CALCOCO1 KLF2 MOGS ETFDH RUFY1 TTC39B NR3C2 PARP2 ESD TACC2 GABBR1 TIMM44 PLCE1 ZNF76 ECI2 ACTG1 RCL1 NCKAP1 BTG1 JAK2 ITIH4 CDS2 GPS2 CPEB2 PRRX1 MAP2 NDRG3 FAM13C ZBTB16 CHURC1 USP28 DNAJC10 TRRAP PRPF8 PPP1R21 VAMP4 PTEN MAST4 MSANTD2 GGCX PREPL RSBN1L MXI1 EPHA3 APOOL SNX7 ATP2B4 HAT1 COPS6 CASQ2 SPDYE1 STK24 TMEM131 CEMIP CPSF7 ADAMTS1 PMF1 SPEG AZI2 TCAF1 MPP7 WDR44 HAUS7 CD58 ZNF25 ERAP1 CAMK2G USP31 RUSC2 CAPN1 ZNF213 MTMR7 LPP IL3RA FRYL CEP63 YPEL2 MSRB3 SYNPO2 COL6A2 CRIP1 PLXNA2 MYO1B COL25A1 ZNRF1 ULK1 CBFA2T2 CTSO SLC7A2 DLG2 SLC26A5 SLC4A4 KLF12 RPS6KC1 STRAP CYB5R4 GSTM2 ID3 C8orf34 XKR6 UBXN2B MERTK RIC3 TOM1L1 SYNM DESI2 FYCO1 BCAS3 SRSF10 ATG16L2 KALRN ZBTB10 CLK4 ANGPT2 UNC13B SLC38A1 RPAIN SHPRH CACNA1C EIF4B C19orf25 ITGA8 SNCAIP ATP5F1C BRD7 NONO ALDH2 STAMBPL1 TCF7L2 GFM2 SYTL2 UBN2 ZNF704 MFSD8 PSTPIP2 STX12 MYLIP MITF PRPF3 CNNM2 FBXL20 IFT43 ACSL3 FREM1 DSTN KIF13A KANK2 LRRC37A2 MED27 EEA1 CARMIL1 KPNA5 PDE3A ASPN PALM2AKAP2 MYO1D RASAL2 ARL17A COPS4 LGR6 NOL7 WDR59 CSPG4 CLTA TTLL7 CHORDC1 MAK LEMD3 CACNA2D3 DUSP1 PIP5K1B SPOP TLE4 INPP5B MAML3 KIAA1958 IL6R KAT6B CAP2 RORB MFHAS1 ENTPD3 CCDC107 TMEM38B TIAM2 DPF3 ZNF512 MEF2C DDX24 LRCH2 CX3CL1 TRIQK MRPS9 PDGFC HADH SAMTOR EPB41 COL21A1 RWDD1 OAZ2 ZCCHC2 ATXN1 CEP126 UNC13C MYL9 SNTB1 COL4A6 SERPINI1 PCYOX1 E2F3 MTBP NCALD RPL10A ARHGAP6 WDR26 MARCHF5 MLH3 NRDE2 GRIN2A KBTBD12 TSTD2 GRAMD2B FLNA CLYBL ZNF483 PCED1B CD46 BRD8 SORBS2 RUFY2 SVIL ACADM LUC7L3 VIRMA ATP8B2 NUDT9 PDE4DIP EHBP1L1 GPR176 SRP19 MDM2 RBM27 ACTN1 ACTR3 DDX18 LIMS2 ATF7IP2 KLHL28 NARS1 CACNA2D1 CXCR5 AK3 RYR2 HEY2 PTPRD PSME4 CTBP2 ZRANB1 ORC3 TAF1 ITIH3 EIF4G2 MAGT1 ZER1 SARM1 UBE2V2 ETV6 PDXDC1 SATB1 BARD1 DACT3 DCTN2 VPS13D YARS2 CCDC3 DEAF1 ELOVL5 ANO1 CEP295 SLC2A13 HRH2 MFN1 PRMT9 PPP1CB THUMPD2 RBSN TMOD1 SMG7 PCNX4 ENAH USP20 CBL BRWD3 C12orf75 SLC24A3 METTL17 TENM1 HAGH UNC45A MYH9 PATJ TESK2 SPINT2 KLHDC2 SORT1 SORL1 RSRC1 NDE1 MBD4 RNF11 ASCC3 PCGF5 IMMT CEP70 ARHGEF7 RNF111 SLC35A1 PALD1 SMNDC1 PTPRK RNF214 CLN5 FILIP1L HMGCLL1 PUS7 HDAC5 MCM9 ING5 DBNL ENTPD1 SNX18 PJA2 LCLAT1 DHRS7 MRPS6 SRL ID4 FERMT2 EPHA4 ARSJ MACF1 OGN OSBPL6 MRNIP CABIN1 CABP1 GAB3 FUBP1 MTMR4 AMZ1 ACVR1C HMGN3 NDUFAF2 RNPC3 PLEKHO1 EHD2 DOCK3 GLIPR1L1 WSB1 SELENOM CRYZL1 PAWR ALMS1 MARK1 NUP88 TPM4 HABP4 XPA ARHGEF17 TAPT1 ABR MORC2 ADGRE5 ACAN NAA16 LIX1L EIF2B1 EOGT TRPC6 TRPA1 NPC1 FAM241A RGS7BP CAV1 CBR4 CD164 SMU1 ARNT2 SDK1 RNF180 ARHGEF25 HPSE2 CFAP97 CTTNBP2 FAM107B NAA11 SPARCL1 ATP1A2 RAP1A NTRK3 KRR1 MYO3A RAPH1 LBR ZNF33A DNM1L RNF121 PHF1 PAGR1 L3MBTL1 CCDC85A CORO1C FIG4 ZNF160 SATB2 SESN1 MFSD6 PSMD5 NPNT AOC3 PPP1R13L MPV17L WTIP NAALAD2 PHF11 CSDC2 BCAP29 TTBK2 MTMR8 PSIP1 ANKRD29 PPP1R14A FNIP1 TNRC6A DOCK10 MPRIP NT5DC3 NACC2 ZNF81 SYT1 OCA2 SUN1 CACNA1H PGR SSB PDCD10 KIF3A DGKH ARID5B CNOT7 NFASC PDE4D RMC1 COMMD1 SH3BGRL PALLD TTC9C RAB27A IDS METAP2 TAF5L KDM5D MIPOL1 RSRP1 COL10A1 CIAO1 REV3L WNK2 ZNF143 MAT2A SLC30A6 CRIP2 REEP1 MYOCD PHLPP1 NBEAL1 NADK2 LMO4 PARM1 VPS13A TP53TG5 IPO9 PPP6C AHDC1 MAP1B DYSF LMOD1 MAPRE2 ZBTB37 SLC4A7 TRAPPC6B PLA2G4A CLASP2 MIER1 PHLDB2 CBX7 SPCS3 ANKMY2 IARS2 TRAF5 RPS6KA6 DMD GPRC5C EBF1 LENG9 ATP11C RALY TP53BP2 SCHIP1 ACTA2 DIAPH1 TBCK CCPG1 TTN AKNA ATPAF1 NFIX PIK3C2A SEC13 FILIP1 NBDY RILPL1 EIF1B PTMS INPP5A TENT4B ZCCHC8 IL17RE LSS DPY19L2 DNAJC6 TRIM23 SLC25A12 SEM1 ZRANB2 CCDC171 LIMD1 FCHSD2 RCHY1 NFIB NDEL1 CFDP1 TINAGL1 DLC1 JPH2 PRKG1 GUCY1A1 ZNF248 CYTIP DNAJC9 EIF2S2 NME3 BDH2 NUP107 CEP57L1 CPED1 CYB5R3 SUSD1 TOR1AIP1 IGFBP5 LRRN3 SPEN BCAM MDC1 LYRM2 PTPN3 DYNC1I2 TCAIM CRTAP ANO6 RAB21 N4BP2L1 NBPF15 PWWP2A RANBP3L TRAF3IP2 ZNF841 HIP1 ERBB4 ATF6B B3GALNT2 TMEM62 ADGRL3 COPS5 TPCN1 SYNC POLR2B LRCH1 PRRT2 AR EEPD1 CNN1 ROBO1 FRZB ATL2 SOX5 PLEKHG3 DAB2IP PRKRA MYL6 SELENOW PTRH2 COL4A5 LPIN2 PPP2R5A CHD1L THOC1 CDKL5 PRKAG1 ZNF10 DAPK3 RGS5 PDLIM5 SACS DACH2 ABI2 MGST3 STAMBP NAF1 HMGCS1 SCUBE3 PLPP3 ALKAL2 TRNAU1AP SUSD5 MAP3K20 RAD51B IGFBP7 ECM2 NOTCH2NLC CRIM1 ARHGAP1 VEGFB VSTM4 HSDL2 EPB41L5 CLTCL1 PELI2 FBXO17 NUMA1 METTL15 ARPC1A DTNA ADCY1 FANCC INKA2 MINDY3 PM20D2 GOLGA8B EMSY UBP1 SLC8B1 TWSG1 PDE1A CDC14B SLIT3 DCUN1D4 PNPLA8 ADCY5 CLMN MYH10 RBPMS GYS1 TPCN2 BRD9 DIAPH2 AIG1 LANCL1 IGSF9B POMT1 CAV2 MTR SNRNP200 TYW5 SP3 PBX1 LRIG3 CEBPZ ITGB5 RBBP7 PPM1B MUS81 SMARCC2 FAM13B ST7 ZNF44 MCF2L LPXN ZSCAN18 LAMA3 CDH13 MAMDC2 GLS MTREX SLC38A2 STK38L ARHGEF2 CPE RARG PLXNB1 GALNT18 PPIL4 SGSM1 ATP10D RERG CDIN1 GPATCH2L RBMX RCAN2 LTBP1 CROT MICAL2 NTN1 SLC20A2 LBH SLC3A1 HAPLN3 FBXO32 RAMP1 HES4 GCNT1 CDC40 CREBZF EED LRRTM3 RTN1 TMEM47 RASSF3 P2RX1 TMTC3 THRB MAP7D3 TM7SF3 ARHGEF10L ZFHX3 BLTP3B PPP1R12C SFXN1 MFGE8 MAFK SLC25A16 SLC5A3 RGS6 TAX1BP1 STUM ZNF322 SYPL1 RRAGB PDGFA DMPK SCN3A SRSF7 FBXL13 GPHN PDE5A EPS8 MLLT3 GNA12 ELMOD3 PTPN1 CCNK L3MBTL4 MYO9B DOCK11 ST3GAL3 MCPH1 GLRX3 ACTG2 RNF169 CD302 RMND5B VPS37A NECAB1 CAMSAP2 TOMM70 PICALM SPAG1 TRPS1 CSAD TRDMT1 DUS1L MICU3 IER2 EXOG SCPEP1 CAPZA2 SSBP1 PLA2G4C PPP1R10 CUL1 SLC6A16 A2M ANKS1B ARHGAP29 BHLHE40 CTNNA3 ATG4B DYNLT1 ABHD2 PRKACB ZC3H8 MBD6 USP9Y SETD1B CRTC3 RCBTB1 TMEM131L ANGPTL1 CPEB4 PPP1R12B RASGRP2 ANGPT4 MTCP1 SETBP1 LRRC37B INHBA PACSIN2 SUGCT GSTCD PMPCB TBL1X FBXL2 ATG12 KATNAL1 IL4R C11orf96 ADIRF GTF2H2 DENND5B CMSS1 UCKL1 GRID1 FAM76A IQCB1 PARG DENND3 ANKHD1 RBFOX2 CPM COXFA4 PKIG NTRK2 FAM13A SSBP2 ENY2 NFU1 STRN3 PRP4K POLR1C RMND1 PLAC9 SLC38A11 CPNE1 MYH11 PPP2CB FBXW4 CC2D2A RHEB SMURF1 ZRANB3 LIN7A SCARA3 MICAL1 TNRC18 MGMT RNF24 DENND2B EIF4A2 TSC22D1 GBA2 TRIM38 ANXA6 ZNF335 ATP10A TMED4 PPFIBP2 LONP1 KCNMA1 COMMD2 ROCK2 COL18A1 FAM217A IGF1R HK1 ENOX2 TRAM2 ABHD17B GARNL3 XRRA1 PTPN4 TRABD2B SCGB2B2 SULF1 CCNI ACOT11 GRID2 TASP1 MYO1E SERBP1 RIC1 CROCC SH3RF3 FBXW11 KLRG1 NOTCH3 PTP4A3 HNRNPH3 MTX2 RSBN1 GSTA4 MAGI2 SNRPN MRGPRF TMEM165 CDC37L1 GABRA4 CACNA1A RABGAP1 CEP57 TSPAN9 SENP6 TNS2 DDX5 CAAP1 GLDN GUCY1B1 FAM228B UPF3B ITGA7 DGKB CPSF6 LDB3 WWP2 GBE1 NDUFB8 PDLIM3 INTS11 PKD2 TMEM87A WTAP SMARCD3 SARS1 DNAJC2 PPP3CC PHLPP2 AGL NUP43 BMS1 C9orf85 HS6ST3 NEURL1B SLC35F5 POMGNT1 SYT2 DENND11 TTLL11 MYLK FDFT1 SLC60A2 PGM5 MOB3B TUBA1C ATL3 SOX6 CDH6 CDR2 LNPK GPNMB CCDC6 TBX18 ATP6V0A1 SERGEF KANTR MAPKBP1 PRELID2 CDC5L PPP5C TMEM181 MCU INSL6 NUP155 ATP2A2 PRUNE2 CHST15 ZNG1A ZBED4 PLEKHG2 SLC16A4 ZNF345 SUN2 MRPS27 TMEM184C SLC16A7 ORC4 HDX RRAD SRSF5 ESYT2 AGO3 TPM1 HNRNPA3 APPL1 ITGB1 NIBAN1 AKAP6 FZD6 UGP2 VEZT TMEM41B SLMAP LRRFIP1 TXNDC16 AP3S1 UTP6 ZNF827 NTF3 OMG S100A4 CC2D2B LURAP1L CSRNP3 LRRFIP2 TNS1 MED6 PTPRG NME9 KLF8 AKAP1 FBLIM1 RPE KCTD7 ELL2 EFHD1 MPHOSPH10 GTPBP2 SPOPL DGKD TRIM52 VPS45 PKD2L2 FAS THAP6 ZNF544 MAOA NDFIP1 PPP1R12A NPY1R SEC22C JAZF1 FADS1 NMD3 DIPK1A MICOS10 USP12 DGKG MAP3K5 MAPKAPK2 CKMT2 SOX13 RASA1 PDE4C AEBP1 NMNAT2 ABCC9 AP4S1 FHL5 CCDC174 SLC39A11 SEC22A INTS12 DNAJB4 IFRD1 BEND7 TPR ESR2 CDK11A DCP1B SCMH1 PITPNB CLDND1 AGTPBP1 C1QTNF7 BTN2A1 IRAG1 ZNF75A ADAMTS10 RUSC1 CWC22 NKD1 CCZ1B ADARB1 GNAS C11orf58 SLC51B NRG2 PNN LRP5 MEIS2 PDZRN3 RAB3GAP1 CEBPZOS LAMB2 DLGAP4 CGGBP1 FADS3 CAPZB KIFAP3 EDIL3 CDK11B TPM2 COPS8 TAGLN GPD1L TOB2 ANO10 PTGIR TTC19 NDUFA10 PDGFRB SLC17A5 ADGRA3 HSPB1 ITGA3 SPSB3 ANXA4 ITPR1 SMYD4 RNF150 TMEM220 SRSF1 FAM3C MPPED2 ADGRL2 NT5DC1 OPTN CALCRL STIMATE RNF185 PPFIA2 FAM133B MOB2 LRP11 RASSF9 METTL24 CCDC88A UNC5C REDIC1 ALG9 STAC CLCN6 M6PR MGST1 UBA2 TEAD3 SLCO5A1 COL6A1 GFPT1 FARP1 SMIM12 TCF7L1 AMIGO2 SYNE1 ARHGEF9 CACNB2 TOX4 CSRP1 FRMD4A COL14A1 SRA1 RSU1 ZNF362 MOB1A CD151 STRADB ELN ZNF585B CMTM4 PRPF6 RPA3 FAM185A ESCO1 MYOM1 RAF1 AGBL5 NAV2 UBE2H ADCY6 KLHL23 ABCB10 RNF216 CHSY3 NTN4 ANGPT1 TULP4 AMN1 AARSD1 PKD1 EPAS1 ARHGAP44 SLC9D1 PDHX BAG2 UTRN NEXN PEX3 KAT7 ANAPC7 HNMT ACTN4 ITGA10 FAM204A RIMKLB SGIP1 RPL27A DHX35 AIMP1 PRPSAP2 SNAPC3 PIAS3 GART ACKR3 SORBS3 TRAK2 VWA8 SLC35D1 HDAC9 MGST2 RBIS EDNRA JAG1 TMEM51 ZSWIM8 NET1 DTX3 MIA3 LMO3 PPIP5K2 TNC HGF GNAI1 EPM2AIP1 SRSF2 BTG2 ITGA1 GGT7 BMERB1 SNCG CC2D1B ACTB HELQ ANTXR1 SOBP HNRNPDL ADCY9 COX20 ABCA5 KCNAB1 NDUFAF7 HIPK2 ARPC5 C2CD2 DLG5 HEPH METTL14 MAPK4 VCL CAMK1 PTGIS MPDZ DNHD1 ESAM HSD17B4 DPF2 CAMTA1 FRY GRIP2 ALPK3 KHDC4 MTHFD2 ETS2 NRBP1 ZFP36L1 TBX2 IRF2BP2 SLCO3A1 PLN SPECC1 SLC8A1 PIP4K2A MPHOSPH8 SRRT FRK MGLL ANKRD36C WDR1 ADGRG2 WDR73 HCFC2 C1QTNF1 COL27A1 ETNK1 OLA1 HACD1 ATP8B1 RNF152 PLCL1 NUDT4 BMPR1A FEZ2 UGGT2 RBPMS2 PYGB OTUD7A CSRP2 SGCD MEF2D PDK3 LMTK2 P4HA3 HIF1A JUNB INPP4B NAA35 MCAM CALD1 CARS2 XRCC6 TNFAIP8 RAVER2 OGG1 PRR16 PCSK7 IQSEC1 POU6F2 PDIA5 NPTN GPI RIPOR2 PDLIM7 EMP2 MTARC1 PPM1L THRA PPP2R5E ARHGAP17 NR4A1 DOCK8 ARFGAP3
Column: 41467_2025_62964_MOESM5_ESM.xlsx-PC1-gene

Genes (1263): IFT81 TIMP3 KLHL23 SH3RF1 ANXA6 CD36 TBX18 LASP1 TRPA1 GIPC1 IGFBP7 NCALD STAG3 FBXO17 LONRF1 KIAA0040 SESN1 ADRA2B RUSC2 MT-CO1 CRLF3 INTS12 GNE UGP2 MBD6 C1QTNF7 MGP UGGT2 TBX2 MICAL3 IRF2BP2 SYN3 ERLEC1 TRAM2 RPS8 ZNF618 OMG PDLIM1 DOCK11 MRTFB TP53BP2 ATP5F1C PDCD10 COL6A3 RPL7A TBC1D1 CREBZF ANTXR1 SERPINI1 MIA3 BARD1 NPTN FAM13C AKT3 DTNA SLC24A3 PAPPA ZBTB16 GEN1 DDX5 ANGPT2 RPS11 JAZF1 FAM185A TFPI ZDHHC14 CPNE1 FAM217A TRPC6 RAP2A CD44 SYPL1 C1QTNF1 IER2 TUBB6 SORT1 APBA1 CAV1 DOCK8 HLA-C UBE2H MMP24OS PDGFA ENPEP CNR1 PPP1CB PRICKLE2 STAC RBM20 PPFIA2 LDB3 SASH1 STAT5B TRAK2 PCID2 ARMC2 LAMA3 SNAPC3 GFPT1 SH3KBP1 MAML2 PLPP1 RPS3 PDE4DIP FHL5 RPLP2 TPM1 HS6ST3 PLPPR4 ARPC1A GATAD2A LMCD1 MFGE8 CAPZB ADAMTS12 RPL14 ANGPT1 PLAC9 ITIH5 CLSTN2 DBNL BTG1 HIPK2 CDKL1 CBFA2T2 PTK2 COXFA4 RPAIN ADH5 HERPUD2 YWHAB RPS21 CBR4 SLIT3 INKA2 GEM NME3 EGFLAM SPEN HECTD2 RTN1 DOCK10 ITSN1 B2M MYL12A PRR16 AHCYL1 RPS16 RPS9 PPP1R12C C9orf85 CTTN MT-CO3 CYB5R3 FCHSD2 CCDC102B NAF1 MSRB3 RPL36 ACTA2 FAM110B PGR RNF111 COL4A1 TCP1 SEM1 RPL15 ENOX1 DNHD1 AXL ZRANB1 KIF3A PELI2 OLA1 RPS23 C12orf75 PACSIN2 PKIG DVL3 PRKAA2 CLASP2 PHF11 MOB3B ATP1A1 FGF14 MYLIP FHL1 BCL6 ZCCHC17 PRKACB LTBP1 PDE1A SETBP1 LHFPL6 FBXL3 HIBADH TLE4 CDC5L SSBP2 TMEM200A RPL38 ITGB5 RPL5 TCEAL4 PTPRA RUFY2 DENND3 RPL32 LURAP1L YWHAQ CSRP1 WDR1 CREB5 GGT5 ZNF10 CDHR3 MIER1 TMEM131L EDIL3 BCAM NBEAL1 IGFBP5 MGLL BTN2A1 MTCP1 APOLD1 FBXL5 SMC6 SPOPL TMEM47 PCSK7 MYO1H SNX7 CALCRL MYH11 GCNT1 GNA12 TNS2 ITPR1 LMOD1 DIAPH2 LIMA1 PPP2R1B RALGPS2 CHCHD2 NAGLU DYNC1I2 GJC1 RPS19 DLC1 COL6A1 GNAO1 RPS20 RASAL2 INPP4B RPL41 ENPP1 MYOM1 ARHGAP6 RERG MYLK NAB1 ANKRA2 NUCLEOLIN NDRG3 ANO10 PCED1B ECRG4 RPS4X SMTN CLTA MYADM OSBPL5 C2CD2 FGF7 PNN STON1 ITGB1 GNAS TCF7L2 HLA-B DNAJC6 ANKRD29 RPL35 RPL18 PRUNE2 KLRG1 ENOX2 ZNF790 STRN3 ELL CCNC TNFAIP8 MPRIP NEXN ROBO1 FOSL2 SYNC RPL35A SACS ZYX LIN7A DLG5 IGF2R EPS8 ERAP1 SORBS3 INSL6 NECAB1 SLCO3A1 LGI4 MAP3K20 THRB PMPCB CAP2 PRKG1 KALRN RPS14 ATP8B1 DNAJC3 DIPK1A DMPK GPI MRPS25 PTPRK RAD51B NNMT JAK2 DDX24 IARS2 SSBP4 STX12 ITGA1 RYK ADAM33 RPS7 LAMA5 HMCN2 PNRC1 TXNL1 RBBP7 EDA SLC35A1 VASN RPL9 RIC1 CDC14B SMIM12 FBXW11 MYOF KIFAP3 TSLIG2 CCDC3 PRKAG1 DAB2IP LIPI ADAMTS1 CTNNA3 AP3S1 FERMT2 NR2F2 RSU1 CRISPLD2 HK1 ATAD1 PPP2R5E ARHGAP29 ZBTB37 CXCR5 PEAR1 TMOD1 FAT1 HES4 SRSF1 COBLL1 LOXL2 RASA1 PIGF MFSD6 AKAP8L PARP2 STK39 USP31 PLN SORBS2 SYTL2 ZBED4 LACTB MYH9 GRID1 NRDE2 GSTCD AOC3 PFKP SYT2 FRY FHL2 TMSB4X AMT RPL23A TTC7A RPS2 RPL36A SCUBE3 ZRANB3 SATB2 NT5C2 ARHGAP17 SH3RF3 COL25A1 RUFY3 TMEM50A ADIRF ACVR1B RBFOX2 KLHDC2 ATXN7 SERBP1 PTPN3 VPS45 TTC33 CXCL12 PICALM RPL24 ADAMTS10 DCP1B PPP2R5A POLR2B PARG PPP1R12A REM1 ARHGDIB DSTN LRRFIP1 MITF FBXO3 MDM2 ECM2 PABPC1 GLS SHROOM3 PAWR CPE ZRANB2 MT-ND4 BAG2 SOX5 DGKH FRMD4A EIF4B RASGRP2 CALM1 PLEKHH3 PHF1 MFHAS1 TBL1X ZNF700 MCPH1 ABCB10 MOB1A GALNT16 RBM3 HSDL2 STK38L EEF1A1 FBXO31 USP16 POR INTS6L MRGPRF A2M PDLIM5 HLCS IGFBP2 ASAP2 DNAJC9 CROCC PGK1 ITGA3 ARL17A TRRAP AKAP6 RPSA ABLIM2 MCU JPH2 PPIA RPL34 HYCC1 PTH1R TRIP10 MUS81 SNRNP200 MEIS2 GUCY1A1 ANO3 CAAP1 SLC6A1 RPL3 COL5A3 AEBP2 CLN5 SCHIP1 TMCO4 STUM WARS2 NARS1 NEDD9 HLA-A NOL7 COL4A2 LUC7L3 REEP1 TMT1A MICU3 TM4SF1 COL18A1 RAB23 RTF1 CAMK2G RPL39 EEF2 NRBP1 DHX35 LEMD3 FZD4 DPY19L2 SLC22A15 FAM241A MT2A NFE2L1 RDH5 CSGALNACT1 PREPL PWWP3A ACOT9 ATL3 PAGR1 DZIP1 TRERF1 PPP6C EHD1 TRAF5 GPATCH2L TMEM165 TSC22D1 ADARB1 MAPKAPK2 VMP1 CENPP RPS28 MXRA7 COL1A1 ADAMTS5 COL5A2 FILIP1L KIRREL1 PDK3 C1orf198 MYO1D GRIP2 AMN1 PGM5 RPS29 ID4 KIF13A ESD EPN2 TGFBR1 PUS7 FBXL13 RPL27A FAM76A USP13 MYOCD NFATC4 CPEB2 APH1B COL14A1 PPP1R10 TNS1 KAT6B LARGE1 CCNI P2RX1 PDGFRB TMEM131 RPL12 CACNB2 RPS25 RPLP0 WWC3 YAF2 PAG1 SH3BGRL COL10A1 YWHAZ SPAG1 LMNA DCTN2 DIMT1 HABP4 DNAJC15 AIG1 PKD2 RPLP1 CEBPZ STRADB NDUFS1 CNNM2 UBA2 CD63 SPDYE1 AKAP1 SLC6A16 PSMA3 CCDC107 SRSF10 CASC3 ZEB2 ILK EDNRA P4HA3 ARPC5 RANBP17 CALD1 EFHD1 MAP1B ATXN1 JAG1 CPED1 SGIP1 SLC37A1 BMERB1 TMEM62 MGMT NUP88 TMED5 SPOP PRRT2 EFHC1 AMOTL2 EBF1 GGCX NCK2 ACTR3 ARHGEF9 SNTB1 LYRM2 HEY2 IPO7 SLC8B1 CRIP1 CDC40 CNN1 CD302 RPL26 VSTM4 TAX1BP1 RCN1 PRRX1 ZNF544 ASCC3 HDAC5 ARHGEF7 NMRAL1 SLMAP OAZ2 ACTG1 FEZ2 CHSY3 RPL21 ASAH1 SLC35F5 ZBTB46 ZFP36L1 ATP8B4 AK3 MT-CYB RPL19 MSANTD2 CDS2 LRRN3 INPP4A LRRFIP2 SLC8A1 FAT3 RAPH1 ARHGAP28 ZNRF1 FILIP1 QTMAN RPP38 RPS6 FAM162B ERP44 RESF1 HMOX2 ESAM CERS6 EIF2S2 NDUFS4 CDC42BPA PLXND1 ACTN1 STOM TTC19 COL3A1 FAM3C ZNF235 RIN3 SVIL IMMT MMP24 ARL6IP4 RPS12 ADGRF5 RTN4 DGKD LRCH2 RPS27L ZNF704 MYCBP2 STING1 ATG16L2 SLC39A11 TPM4 RCL1 TUBA1C ETV6 DCBLD1 TGFBI CDKL5 ITGA8 CUL1 TASP1 COL6A2 KLF12 TRAK1 ACTB MEF2A TIMM44 SEPTIN8 ARHGEF17 NNT CC2D2A MAMDC2 SLC38A2 SMARCD3 BMPR1A MPPED2 ABHD2 FAU LBH ZNF846 TENT4B PALM2AKAP2 ADGRL3 MYO9B PPME1 RGS5 MAP7D3 NDE1 JAK1 EHD2 CYP7B1 COL4A5 CD99 RABGAP1 TCF7L1 MPDZ PROCR ARHGEF25 SPARCL1 PTBP2 PHLDB2 CIAO1 HIF1A TMEM220 CAMKK2 WTIP GPR176 EEPD1 AKAP8 MAP1LC3A ADAMTS2 TOGARAM2 GRAMD2B TPT1 INPP5B ADGRG2 STK24 RPL10 POLR1C AGBL5 CRMP1 CCDC50 SEPTIN11 ARL10 ATP10A SDK1 ADCY3 PMEPA1 FAS TPM2 RPL7 UBE2G1 LBR SPECC1 ZCCHC14 CLOCK TSTD2 CLEC3B OSBPL10 RCSD1 RIPOR2 PRPF40B RHD TRIM56 MICOS10 EPHX1 UPF3B TMEM38B CERS5 EGR1 NFU1 CPSF7 USP12 EXOC2 DNAJB4 PRKAB2 SEMA5B PELI1 CSRP2 RPS15 PHLPP2 ADGRA2 FAM219A HMGN3 NAAA NFIB FAM227B PTRH2 NEURL1B ATG13 CACNA1H CDC50A TAGLN SRA1 IL3RA NKD1 TENM1 EIF4G2 CRYZL1 ZNF512 PRXL2A C5orf24 RPL17 NAP1L1 MTMR7 PPP1R21 CAVIN1 GPS2 GNAI1 COX20 PRSS23 NTRK3 ZFYVE1 DAAM2 STIM1 SMURF1 NOTCH3 CAMK2D FADS3 GNAL MAP2 CYRIA RPL37 CSRNP3 RWDD1 TTN ABI1 RPL10A KIF2A LMO4 PFDN5 RPL28 PCDH9 MEF2D PLEKHG2 RPL11 SEPTIN7 P4HA1 MTCL2 NT5DC1 EXT1 RPS10 ACTN4 PLEKHH2 CDR2 TTC39B HDAC9 NCKAP5 MT-ATP6 DTWD1 HGF SLC25A12 HLTF SUSD1 FADS2 DENND2B RACK1 XYLT1 DTX3 IMMP2L AHDC1 NME9 REV3L GBE1 ABCC9 SPEG RASL12 ARFGAP3 KCNE4 HIP1 DYNC2I1 MTHFD1L RPS18 LCLAT1 HNRNPH3 LRP5 OXSR1 ROCK2 CORO1C DDX21 MERTK TGFB2 KPNA5 RHOQ MYL6 SARS1 ISYNA1 MBNL1 TEAD3 DNM1L TBCK RNF152 RNF216 MTX2 CNTN3 MIPOL1 ARHGAP44 PLCL1 PDE1C PPM1L RASSF3 XNDC1N CDK8 PLD5 HDX CAMKMT TRABD2B RPS3A HMGCLL1 CDH13 MAP3K12 NUDT4 PRP4K TNC RPS24 ENTPD1 WASHC4 RPL18A GUCY1A2 SOBP APC SEMA5A RPS27A ATP11C GLRX3 TNRC18 RPL37A MGST3 OGG1 VCL SMOC2 RRAD CRTC3 TPRG1 CRIM1 TMEM63A PDLIM7 TESK2 FARP1 STAT4 LRRTM3 NUB1 INPP5A ARID5B ST7 ADSS2 PDE5A DIAPH1 CNST PBX1 IL4R AIMP1 PTGIR PRKAA1 CLMN FZD6 VPS13D NACA ANO1 PLS3 STEAP4 RPL29 CTBP2 RPL13A PDXDC1 TBX15 EHBP1L1 TULP4 RMND5B TTBK2 KCNAB1 PLA2G4C DET1 CLTCL1 PIP5K1B C11orf96 EPAS1 PDE3A PXDN RPS15A ZNFX1 AMZ1 CEBPZOS NPY1R CACNA2D1 GPRIN3 YAP1 SCN3A TWSG1 AAK1 RPS13 TUBA1B CDC37L1 RBM27 SIRAL2 PPP1R12B KDM5D STXBP4 GART SLC16A4 PLEKHG3 SEC14L2 ADGRL2 TGFB1 OTUD7A PSIP1 SNRK DAPK3 RPL13 ARHGAP10 DGKG MTREX SLC3A1 CPEB4 CHN1 IFT43 ETS2 RPL23 TRAF3IP2 CACNA1C COL27A1 GABBR1 MPHOSPH8 KIAA1958 CBL CMSS1 S100A4 FABP4 SPECC1L C2CD3 SLC20A2 PALLD NTN4 M6PR PCYOX1 ELN VPS13A SYNPO2 LDHA APOOL CCDC6 FRMD3 ARSJ ROCK1 TTC7B UBE2N RPL4 ARHGEF10L SARM1 SLC7A2 SMARCA4 RBPMS2 SH2B3 CEMIP UBR1 ASAP1 LIMS2 MAP2K1 GARNL3 ARHGAP1 TTLL7 COL4A6 RSRP1 KAT7 GRK5 CGGBP1 KLF8 ABHD17B RPL22 INSYN2A LPP ARID5A RCAN2 PPP3CC SOX13 TAF5L CPT1A SOCS5 ZNF81 TRNAU1AP TRIM38 LNPK HOXC6 HNMT ASPN NMD3 SLC38A11 ESYT2 DENND11 RNF180 HLA-F SELENOS TLN1 PPARG AEBP1 JADE1 ENAH RPL6 ADAM19 PTMA RAB31 PTMS GUCY1B1 RPL8 SPINT2 SSB NFASC HSD17B4 CPM STAMBPL1 CAPN2 FANCC FAM107B NONO MEF2C PARM1 CC2D2B SEC22C RYR2 MARK1 TBC1D12 MRTFA SLC25A3 DYNC2LI1 PTEN SMARCC2 TINAGL1 RBPMS LRRC17 ABI2 SMG7 MAT2A PDLIM3 PRKAG2 SLC35D1 SULF1 ZFP36 SRP19 TTL H2AJ SPARC NPNT ATN1 ADGRE5 MAOA FBLIM1 FAM204A B3GALNT2 CPSF4 FLNA ITGA7 RNF145 MYH10 KANK2 ACSL4 IRAG1 MX2 OLFML2B PTPRG CHST15 OPTN MYO10 RIC8B PPP1R14A JUND OSMR ELAPOR2 ATP2A2 TMA16 LAMB2 LIX1L CMTM4 RMND1 IDS LPIN2 MPP7 MACF1 ATP5MC2 PPM1B UBAC2 ATP2B4 DENND5A RPS27 NPC1 IL6R NDUFB8 SLC60A2 NTN1 MCAM SOS2 CAMSAP2 MYO1B ACTG2 HES1 GAPDH ANO6 MYL9 KATNAL1 CDH6 FAM228B SELENOW KCNT2 PJA2 ESR1 MT-ND3 GDAP2 ADCY6 ANGPTL1
Column: 41467_2025_62964_MOESM5_ESM.xlsx-PC2-gene

Paper: PMC12375038 (part 5 of 17)
